Paper: PMC9666940
Gene lists read by software from the paper's tables and supplementary files (Rummagene). Names were converted to human gene symbols, whatever the organism studied; row order is not kept.

Column: 41598_2022_24261_MOESM4_ESM.csv--Unnamed_0
Caption: Supplementary Information 2
Genes (558): IL21R, KIR3DL1, CSF2RB, CD163, LTB4R2, IL27, TLR2, CD6, TAP1, TRAF6, HLA-DQB1, CD40LG, TBK1, LGALS3, C3, CSF3R, CD83, TNFRSF13C, LAMP3, ITGAM, TCF4, NLRP3, KLRC4, CXCR3, CD7, KLRF1, TFRC, PLAU, SOCS1, TGFB1, PTGS2, CR2, C2, IL6, MR1, LY96, PDCD2, NFKB2, TIRAP, FCGRT, TNFRSF8, MAPKAPK2, C1QBP, HLA-C, SKI, AIRE, SLC2A1, THY1, TNFRSF13B, BATF3, CSF1R, NCAM1, GBP1, IL20, CXCR2, MBL2, TNF, IFNL1, LAG3, ATG5, SH2D1A, CCL13, HLA-DPB1, TAGAP, IL6ST, DEFB1, TOLLIP, TYK2, ITGA6, CD276, STAT6, SLAMF6, CCR10, IKZF2, KLRG1, CTSG, CDH5, IL1RAP, CD34, JAK3, PLAAT4, NFKBIZ, FADD, LCK, IRF1, CSF1, CD53, CXCL12, TNFRSF14, IL1RN, CCL3, C5, BID, RELA, ADA, IFNG, ARG1, CCL22, CCL15, CD28, C8B, FN1, ICAM3, IL1R2, IL10RA, FCER1G, PRDM1, BTK, LCP2, IL2RG, KLRF2, CD86, FKBP5, ICAM4, CD79B, LIF, CD22, TRAF5, TGFBR2, CD9, IL4, TNFSF15, PRF1, CEBPB, ITLN1, LILRA2, CD96, ZEB1, IFNGR1, BCL10, TCF7, IL9, IL13, ZAP70, ATG10, CXCL10, S1PR1, CEACAM6, ITGA4, MX1, IFI35, KIR3DL2, HLA-A, IL13RA1, IL17A, IRF3, CD3E, BCL2, KLRC2, BCAP31, HLA-DRB1, LTB4R, CXCR1, MSR1, TBX21, TLR8, GPI, C8G, TLR9, MME, CD24, EOMES, CCR5, LILRA5, CLU, C8A, IL22RA2, LILRB3, KIR3DL3, FCAR, LTA, SLAMF1, CFB, CTNNB1, C6, IL12RB1, CLEC4E, DPP4, IL32, NFATC2, TGFBI, LITAF, MARCO, IL18R1, SOCS3, CD36, LAIR1, CSF2, BCL2L11, CD8B, KLRB1, IL18RAP, LILRB4, CCR7, GNLY, TRAF1, TLR4, CD244, CCL19, IL21, CFH, FCER1A, BLNK, CTSC, IKBKB, CR1, PTGER4, NFKB1, CD99, CCL24, TP53, CD82, B2M, C9, IL17B, TICAM1, IKBKE, RAG2, IRGM, LILRA1, HRAS, S100A8, PTAFR, SPP1, TIGIT, STAT2, IL7, PSMB5, IL6R, ITGAL, PLA2G2A, HLA-DOB, ATM, STAT5B, CX3CL1, IFNL2, CD44, CARD9, ATG7, ITGA5, LTBR, HLA-DRA, AICDA, CD19, NOTCH2, TNFRSF9, RAF1, CD59, CCL18, CCR8, IL2, CXCL8, MBP, CRADD, TLR5, CASP2, CD55, CLEC6A, ICOSLG, PAX5, C1R, KLRD1, NOD1, MIF, MAPK14, TNFRSF10C, HLA-DRB3, ITLN2, IL10, SRC, ELP1, IL11RA, PTPN22, CD40, GZMA, PRKCD, CXCL11, CCL26, ABL1, KLRC3, CCL16, CASP1, NFATC1, IGF2R, CD58, IRAK1, TNFAIP6, CFD, KLRG2, TNFRSF1B, C4BPA, CXCL2, C1QB, HLA-DPA1, CXCR4, STAT1, PSMB7, EDNRB, IKZF1, IRF8, STING1, TRAF3, ETS1, TLR3, CCRL2, CD160, TNFSF10, IRF5, CEACAM1, GATA3, IFNB1, MUC1, SMAD5, CIITA, ITGB1, NFIL3, EBI3, DEFB4A, LILRA6, HLA-B, LILRB5, EGR1, FCGR2A, CCR2, B3GAT1, CFI, ARHGDIB, CASP3, TNFSF8, PSMB8, C1S, CXCL13, CXCL9, SLAMF7, HAMP, STAT3, IL33R, CCL5, IRF7, PSMD7, RELB, FAS, IL12B, KCNJ2, IFNAR1, KIT, XBP1, ILF3, CD5, IL26, MALT1, MRC1, PECAM1, PPBP, LILRB2, IRAK3, TNFSF13B, CXCR6, PDGFRB, ZBTB16, SELE, ICAM2, CD27, IL23R, GFI1, CD274, DEFB103A, STAT5A, CCND3, CCL8, MS4A1, HFE, MASP1, PIGR, VCAM1, ICAM5, BTLA, IL4R, CD2, DEFB103B, CD70, DUSP4, ARG2, MAP4K2, CXCL1, TLR7, BATF, POU2F2, CAMP, MAPK1, TNFSF12, ATG12, MAP4K4, IL1R1, IDO1, POLR1G, TNFSF11, GP1BB, PDGFB, GPR183, CCL2, IL15, MAF, BAX, ICAM1, GZMK, ITGAE, IL2RB, ITGB2, RUNX1, FOXP3, CCL20, LTF, XCR1, STAT4, IFI16, CD14, ATG16L1, IRAK2, BST1, CDKN1A, LEF1, IFITM1, LILRB1, IL17F, IFIT2, TGFBR1, PLA2G2E, NFATC3, FCGR2B, JAK1, SYK, PTK2, KLRK1, TAPBP, LILRA4, IKZF3, IL1A, RORC, IL23A, CLEC4A, IKBKG, SIGIRR, C7, EGR2, ENTPD1, APP, IRAK4, TNFRSF4, IFIH1, CISH, GZMB, HLA-DMA, NOS2, CCR6, HLA-DQA1, PPARG, CD79A, TAP2, IL36R, NT5E, AHR, CTSS, CFP, CCL7, NFKBIA, IL2RA, CMKLR1, CCL4, FYN, CHUK, PSMB10, PYCARD, CCR1, CD209, ITGA2B, TNFSF4, MAP4K1, CD81, PDCD1, CEACAM8, VTN, IL7R, HLA-DMB, CD247, IL5, TLR1, IFNA2, NCF4, CD48, JAK2, SELPLG, IL12A, NCR1, ICOS, CD164, IL1B, TNFRSF11A, XCL1, MCL1, PTPN2, BST2, KLRC1, PLAUR, CLEC5A, CX3CR1, IL18, IRF4, MASP2, S100A9, UBE2L3, CD46, TNFRSF17, GBP5, IL3, PSMC2, TRAF4, C1QA, PTPN6, CCL23, TNFAIP3, SERPING1, CD74, IL19, BCL6, BCL3, IL22, CD4, RTRAF, CUL9, MAPK11, PSMB9, NOTCH1, CD3D, PML, SMAD3, ITGAX, IL16, RAG1, CD1A, TAL1, CD1D, CD8A, PDCD1LG2, ABCB1, IFNAR2, NOD2, CCL11, TRAF2, HAVCR2, CASP10, CYBB, CD80, MYD88, SELL, LILRA3, CASP8, CLEC7A

Column: 41598_2022_24261_MOESM3_ESM.csv--Unnamed_0
Caption: There were 2**1**  Supplementary Information 1
Genes (573): NFKB2, GZMA, IRGM, TOLLIP, CD7, IKZF3, CD27, CD244, CFD, ITGAE, CRADD, C9, IDO1, LILRA3, DPP4, IKBKE, TBP, C4BPA, ITGA2B, MAP4K1, MR1, GPR183, NFKB1, THY1, DEFB103A, CSF2, IL32, GBP5, CXCL13, CDKN1A, NCAM1, MME, LILRA5, CD81, IL26, KIR3DL2, CD53, FKBP5, EGR2, TLR8, ARG2, EBI3, CCND3, KCNJ2, NFATC2, C8B, TGFBR2, CASP8, CD8A, SOCS3, ATM, SH2D1A, MYD88, TNFRSF11A, BCL2, MARCO, ARHGDIB, CCR8, CD74, FCAR, LTB4R2, CXCR4, AIRE, B3GAT1, PLA2G2A, ZBTB16, NFATC1, SPP1, IFNA2, ICAM1, TFRC, PRKCD, HPRT1, XCL1, CCL13, LIF, CD14, CD48, IRAK2, CUL9, PLA2G2E, SERPING1, HFE, STAT6, KLRF1, CD9, ILF3, TNFSF11, SLAMF6, SELE, ICOS, CCR6, KLRC2, CCL23, CX3CL1, CXCL12, CASP3, ITGA6, STING1, POLR2A, CXCL1, ITGAM, RTRAF, TLR4, CD79A, CCL26, IL17F, IL18RAP, PECAM1, CXCR1, RAG2, KIR3DL3, S100A8, TNFRSF9, IFNB1, POLR1G, KLRG1, IKBKG, C1S, ATG12, LILRB2, BATF, STAT4, IL19, PYCARD, CD55, AHR, PTPN2, IRF1, CD164, IRF8, CCL8, LILRA4, BCL6, PRDM1, CEACAM8, G6PD, S100A9, APP, BCAP31, HLA-C, IRAK4, HLA-DRB3, LAG3, TLR9, FCGR2B, PSMB5, BST2, CCL15, CAMP, C8A, GZMK, PSMC2, IFNL1, SYK, TIRAP, KLRK1, TCF4, CCL18, ITGA5, ITGA4, KLRB1, IGF2R, MAF, HLA-DPA1, CYBB, IL5, CD1D, PTK2, LITAF, IFNAR2, ICAM2, IL21R, FCER1A, TGFBR1, DEFB4A, CD209, LTB4R, IL1A, POU2F2, CD40LG, ETS1, IL20, IRF5, FYN, NT5E, CASP2, GP1BB, RAG1, NCF4, IKZF2, STAT2, IL23R, LILRA1, CD40, TNFRSF14, IL6ST, GATA3, IRF4, PPIA, IFNG, IL12A, MBL2, IL23A, ICOSLG, SLAMF1, HLA-DMB, STAT5A, DUSP4, ENTPD1, KLRC3, CD96, IL16, IL27, NFATC3, IL13, LEF1, S1PR1, MAPK1, CTSC, TBX21, RORC, TAP2, GUSB, TNFSF12, ICAM5, LILRB5, LAMP3, ATG10, TNF, CFP, CEBPB, TNFRSF4, BTLA, CSF3R, SDHA, CD83, GAPDH, CCL4, CXCR6, IL15, CSF1R, IFNGR1, CD6, NFKBIZ, IL10RA, SLAMF7, CD19, EEF1G, NLRP3, ITLN2, PLAUR, CXCR3, TRAF5, TLR1, IRF7, IL12RB1, PTGS2, CCR1, CD44, IL2RG, RAF1, PML, FADD, CCL7, ITGAL, CD58, VTN, CXCL11, KLRF2, HLA-B, RPL19, ZEB1, CD160, SKI, ABCB1, TNFSF15, TAGAP, IL21, PSMB10, BCL10, ELP1, EOMES, PDCD1LG2, CLU, TNFRSF13B, MAP4K2, HLA-A, TCF7, CD24, C5, TNFRSF13C, IKBKB, VCAM1, CCL19, C6, CCR2, CCL2, PTAFR, IL36R, CHUK, IL22, CR2, CR1, POLR1B, C8G, CFH, CD8B, CMKLR1, IRF3, CFI, ATG16L1, PSMB9, BCL3, MASP1, IL7, IL2RB, KIR3DL1, CARD9, CCL3, CD99, TRAF2, RUNX1, CLEC4A, EGR1, XBP1, TNFSF10, TNFRSF1B, CEACAM6, IL1RN, ITGAX, LILRB4, PTPN6, PDCD1, DEFB103B, TNFSF4, IL2RA, MCL1, CD22, CD5, FAS, KIT, GPI, LAIR1, TLR5, SRC, BATF3, ICAM4, MAPK14, RELB, ABL1, IL22RA2, CD86, IL1RAP, FCGRT, IL1R2, TUBB, LCK, ABCF1, CLEC6A, MX1, MUC1, TLR7, XCR1, CD247, PRF1, CD82, PAX5, HLA-DQB1, CSF2RB, C7, C1QB, CDH5, TGFBI, EDNRB, ADA, CXCL8, SOCS1, TRAF1, OAZ1, PTGER4, NFIL3, CXCR2, TIGIT, IL1R1, NOD2, CD80, ITLN1, TNFAIP6, BCL2L11, C3, ARG1, BLNK, TNFSF8, CXCL10, MIF, IL12B, PDGFRB, IL1B, PDGFB, CLEC7A, LCP2, IFNL2, FCGR2A, CD163, SMAD3, JAK2, CD28, IL10, LTA, GZMB, PPARG, KLRG2, BST1, IL18, IL2, TRAF3, CXCL9, ITGB2, GNLY, IL11RA, TRAF6, HLA-DQA1, TAL1, IFIT2, TNFAIP3, IL4, DEFB1, TNFRSF10C, IRAK3, NOS2, NOTCH1, CTSG, SELPLG, IL17A, TNFRSF8, FOXP3, MAPK11, IRAK1, ICAM3, MAPKAPK2, CTNNB1, IL7R, ALAS1, CX3CR1, C1R, CD36, FCER1G, ATG5, CD276, STAT1, TLR2, IL4R, CD2, HAVCR2, B2M, CIITA, CD34, C1QBP, PPBP, TYK2, CCR7, CD3D, IL33R, ITGB1, CD1A, TP53, CISH, TNFSF13B, CD274, IL6R, LILRA2, TICAM1, PIGR, ATG7, IL17B, GFI1, LTF, IL13RA1, MS4A1, CASP1, SELL, CD46, HLA-DRB1, PDCD2, CD70, CCRL2, CCR10, TLR3, CFB, CLEC4E, KLRC4, CCL5, HLA-DMA, JAK1, PSMB7, CCL22, HAMP, SLC2A1, BAX, PSMD7, TRAF4, PSMB8, TAP1, BTK, CCL24, TBK1, HLA-DOB, NCR1, PLAAT4, IKZF1, TAPBP, CCL11, IL18R1, CXCL2, MASP2, PTPN22, C1QA, LY96, STAT3, RELA, HRAS, IFI35, CCL16, TGFB1, BID, TNFRSF17, UBE2L3, SMAD5, CCL20, KLRC1, MBP, IL3, MSR1, CASP10, SIGIRR, IFIH1, IL9, LILRA6, IFI16, CD59, LGALS3, IFNAR1, CD79B, STAT5B, IFITM1, CSF1, MALT1, NOTCH2, CLEC5A, LTBR, FN1, MRC1, IL6, ZAP70, JAK3, MAP4K4, NFKBIA, KLRD1, CCR5, CD4, CD3E, PLAU, HLA-DPB1, CEACAM1, AICDA, LILRB1, GBP1, LILRB3, C2, NOD1, HLA-DRA, CTSS
